Paper: PMC8722215
Source: Rummagene, which extracts columns of genes from supplementary tables. Genes are given as human symbols even where the study used another organism, and not in the table's order.

Column: 12958_2021_Article_879.nxml--Gene_name
Caption: of protein cargo was performed using LC–MS/MS proteomic analysis. Results showed the presence of 2**1**  Protein cargo of EVs secreted by pHEECs related to implantation successA2MACTBADAMTS1AGRNANXA2ANXA4ANXA5B2MCD47CD55CDC42CLDN3COL6A1COL6A2COL6A3COMPCRYABDPP4ENGF3FLNAICAM1ITGA1ITGA2ITGA6ITGB1LAMC1LGALS3BPMSNMUC1MUC16MUC4PROM1TGM2TLN1AKR1B1ANXA1APOA1BSGC3CCN1CD44CD59ENO1FGFBP1FN1HSPG2ITGA3ITGAVITGB3LAMA3LAMB3LAMC2MFGE8NID1PFN1PLAUPPIAPRDX1PZPTAGLN2THBS1TNCVIMVTNYWHAEYWHAZADAM10ANPEPATP1A1ATP1B1CD151CLTCCPMGPX3HSP90AA1HSP90AB1MACROH2A1MSLNRACK1RPSAUBA52
Genes (82): NID1, RPSA, ENG, PFN1, HSP90AB1, TAGLN2, MFGE8, CLDN3, PROM1, ITGAV, LAMC2, ATP1B1, LGALS3BP, FGFBP1, MSN, THBS1, C3, ITGA3, ITGA6, AKR1B1, COL6A1, LAMB3, MUC1, LAMC1, ANXA1, COL6A2, BSG, CCN1, FN1, YWHAZ, CD55, ITGA2, FLNA, VTN, COMP, PLAU, ICAM1, ITGA1, A2M, DPP4, TNC, CD59, ADAMTS1, MACROH2A1, COL6A3, ADAM10, ANXA4, HSPG2, GPX3, ANXA5, VIM, ITGB3, CD44, CD151, HSP90AA1, PRDX1, MUC16, ANXA2, CDC42, TLN1, F3, AGRN, CLTC, YWHAE, ACTB, APOA1, TGM2, CD47, MSLN, MUC4, LAMA3, CRYAB, PZP, ATP1A1, B2M, UBA52, CPM, PPIA, RACK1, ANPEP, ITGB1, ENO1
